Paper: PMC13558601
Source: Rummagene, which extracts columns of genes from supplementary tables. Genes are given as human symbols even where the study used another organism, and not in the table's order.

Column: v1.xml-Table_1-Mitophagy_receptor
Genes (6): AMBRA1, BCL2L13, BNIP3, FKBP8, FUNDC1, PHB2
